Paper: PMC5541066
Source: Rummagene, which extracts columns of genes from supplementary tables. Genes are given as human symbols even where the study used another organism, and not in the table's order.

Column: fnins-11-00442.nxml--Gene
Caption: as well as a prompt and opportune clearance of dysfunctional components (Kanning et al., 20**1**)  Genes encoding proteins involved in homeostasis processes which mutations were found to be associated with ALS and FTDFTDALS1ALS1ALS10FTDALS4ALS6ALS11ALS12ALS15FTDALS3ALS17ALS2
Genes (10): ALS2 CHMP2B FIG4 FUS OPTN SOD1 SQSTM1 TARDBP TBK1 UBQLN2

Column: fnins-11-00442.nxml--Loci
Genes (11): ALS2 C9orf72 CHMP2B FIG4 FUS OPTN SOD1 SQSTM1 TARDBP TBK1 UBQLN2
